Paper: PMC10905327
Source: Rummagene, which extracts columns of genes from supplementary tables. Genes are given as human symbols even where the study used another organism, and not in the table's order.

Column: CPR-57-e13562-s005.docx-0-Gene
Genes (11): AR, DKK1, FOXP3, IL12B, IL18, KRT81, PKP1, RHEBL1, RIPK4, ROR2, SOCS1
